Paper: PMC11345403
Source: Rummagene, which extracts columns of genes from supplementary tables. Genes are given as human symbols even where the study used another organism, and not in the table's order.

Column: main.nxml-Table_3-Formulation
Genes (5): F3, F2, F7, ATP5PF, F5
